Paper: PMC10239507
Gene lists read by software from the paper's tables and supplementary files (Rummagene). Names were converted to human gene symbols, whatever the organism studied; row order is not kept.

Column: 41467_2023_38732_MOESM1_ESM.pdf-1-Unnamed_1
Caption: combination of high-throughput and virtual screening27. The first compound crystallized of this series was **1**  Supplementary Information
Genes (50): CDC42BPG, CLK1, CLK2, CLK3, CLK4, CSF1R, CSK, CSNK2A2, DAPK1, DAPK2, DCLK1, DCLK2, DDR1, DDR2, DMPK, DYRK1B, DYRK3, DYRK4, EGFR, EPHA1, EPHA2, EPHA3, EPHA4, EPHA5, EPHA6, EPHA7, EPHA8, EPHB1, EPHB2, EPHB3, EPHB4, FER, FGFR1, FGFR2, FGFR3, FGFR4, FGR, FLT3, FYN, GRK1, GRK2, GRK3, GRK4, GRK5, GRK6, GRK7, GSK3B, HASPIN, HCK, MAPK3

Column: 41467_2023_38732_MOESM1_ESM.pdf-1-Unnamed_2
Caption: combination of high-throughput and virtual screening27. The first compound crystallized of this series was **1**  Supplementary Information
Genes (49): HIPK1, HIPK2, HIPK3, HIPK4, IGF1R, INSR, IRAK1, IRAK2, IRAK4, ITK, JAK1, JAK2, JAK3, KSR1, KSR2, LATS1, LATS2, LCK, LIMK1, LIMK2, LRRK2, LYN, MAK, MAP2K1, MAP2K2, MAP2K3, MAP2K4, MAP2K5, MAP2K6, MAP2K7, MAP3K1, MAP3K2, MAP3K21, MAP3K3, MAP3K6, MAPK10, MAPK8, MAPK9, MAPKAPK2, MAPKAPK3, MARK1, MARK3, MARK4, MAST3, MASTL, MELK, MKNK1, MKNK2, STK11

Column: 41467_2023_38732_MOESM1_ESM.pdf-1-Unnamed_3
Caption: combination of high-throughput and virtual screening27. The first compound crystallized of this series was **1**  Supplementary Information
Genes (46): DSTYK, MUSK, MYLK3, MYLK4, MYO3A, MYO3B, NEK1, NEK11, NEK2, NEK3, NEK4, NEK5, NEK6, NEK7, NEK9, NIM1K, NLK, PAK1, PAK2, PAK3, PAK4, PAK5, PAK6, PASK, PDGFRA, PDGFRB, PHKG1, PHKG2, PIM1, PIM2, PIM3, PLK1, PLK2, PLK3, PRKACB, PRKCA, PRKCD, PRKCG, PRKX, PTK2B, RAF1, RET, RIPK2, RIPK4, ROCK1, STK26

Column: 41467_2023_38732_MOESM1_ESM.pdf-1-Unnamed_4
Caption: combination of high-throughput and virtual screening27. The first compound crystallized of this series was **1**  Supplementary Information
Genes (45): NTRK1, NTRK2, NTRK3, ROCK2, RPS6KA1, RPS6KA2, RPS6KA3, RPS6KA6, SBK1, SGK1, SGK2, SIK1, SIK2, SIK3, SNRK, SRMS, SRPK1, SRPK2, STK16, STK33, SYK, TAOK1, TBK1, TEC, TESK1, TESK2, TGFBR2, TLK1, TLK2, TNIK, TNK1, TSSK2, TTBK1, TTBK2, TXK, TYK2, ULK1, ULK2, ULK3, VRK1, VRK2, WNK1, WNK2, WNK3, ZAP70
